Paper: PMC11220315
Source: Rummagene, which extracts columns of genes from supplementary tables. Genes are given as human symbols even where the study used another organism, and not in the table's order.

Column: Data_Sheet_1.docx-5-Genes
Genes (53): ABCA1, ACP5, ADIRF, AGAP1, AIF1, ANXA1, ANXA13, AP4E1, ARHGEF12, ARPC1B, AURKB, BATF3, CCL21, CD52, CORO1A, COTL1, CTNND2, CXCL17, CXCL9, DDAH2, ERN1, GADD45B, H6PD, IER5L, JCHAIN, LGALS1, LIMD2, LTB, MAL2, MLF1, NBEAL1, NFIC, PALS1, PRKAA2, PTGS1, RERG, RGS19, RPL17, RPL34, RXRG, S100A13, SELENOW, SERPINI2, SH2D1A, SH3BGRL3, SLAMF7, SLC11A2, SLC25A30, SLC44A4, SPI1, SRI, SYTL1, UBR2
